Paper: PMC3940075
Gene lists read by software from the paper's tables and supplementary files (Rummagene). Names were converted to human gene symbols, whatever the organism studied; row order is not kept.

Column: v1.xml-Table_1-Gene
Genes (20): CSRP3, TPM1, MYL3, MYH6, TNNC1, MYOZ2, TCAP, CALR3, ACTN2, ACTC1, TNNT2, TNNI3, VCL, JPH2, MYL2, TTN, ANKRD1, MYH7, PLN, MYBPC3
